Source: Rummagene, which extracts columns of genes from supplementary tables. Genes are given as human symbols even where the study used another organism, and not in the table's order.

Genes (56): ADAM29 BABAM1 CASP8 CCDC88C CDCA7 CDKN2A CDKN2B CDYL2 CHST9 COX11 DCLRE1B DLX2 DNAJC1 EBF1 ELL EMID1 EPB41L5 ESR1 FGFR2 FTO HNF4G ITPR1 KAT5 KCNN4 LGR6 LSP1 MAP3K1 MDM4 MRTFA MUS81 NF2 NFRKB NRIP1 PAX9 PDE4D PEX14 PTHLH RAD23B RAD51B RANBP9 SETMAR SLC4A7 SNX32 TCF7L2 TERT TET2 TGFBR2 TNP1 TOX3 TPK1 UNC13A USHBP1 XRCC1 ZMIZ1 ZNF226 ZNF283
Column: 13058_2017_929_MOESM1_ESM.xlsx-Table_S2-Table_S2_Sequencing_coverage_of_56_candidate_genes_in_case_and_control_cohorts; 13058_2017_929_MOESM1_ESM.xlsx-Table_S3-Unnamed_6

Genes (54): ADAM29 ARHGEF5 BABAM1 CASP8 CCDC88C CDKN2A CDKN2B CDYL2 CHST9 COX11 DCLRE1B DLX2 DNAJC1 EBF1 ELL EMID1 EPB41L5 ESR1 FTO HNF4G ITPR1 KAT5 KCNN4 LGR6 LSP1 MAP3K1 MDM4 MRTFA MUS81 NF2 NFRKB NRIP1 PAX9 PDE4D PEX14 PTHLH RAD23B RAD51B RANBP9 SETMAR SNX32 TCF7L2 TERT TET2 TGFBR2 TNP1 TOX3 TPK1 UNC13A USHBP1 XRCC1 ZMIZ1 ZNF226 ZNF283
Column: 13058_2017_929_MOESM1_ESM.xlsx-Table_S4-Table_S4_SNPs_and_rare_variants_association_analysis

Paper: PMC5761188
